Paper: PMC9465381
Gene lists read by software from the paper's tables and supplementary files (Rummagene). Names were converted to human gene symbols, whatever the organism studied; row order is not kept.

Column: Table_1.xlsx-Sheet1-Gene_ID
Caption: Click here for additional data file
Genes (208): ACACA, AGBL4, ALCAM, AP3S2, ARB2A, ARHGAP12, ARHGAP26, ARHGEF10, ARHGEF4, ARL6IP6, ARNT, ARPIN-AP3S2, ASH1L, ATXN7L1, AUTS2, BAZ1B, BCLAF3, BICD1, BIRC6, BOLA3, BROX, BTAF1, C2CD3, CACNA2D1, CACNG7, CAMSAP2, CASK, CC2D2A, CDH22, CDH4, CDK6, CEP192, CEP72, CHCHD6, COL18A1, COL22A1, COL5A2, COMMD10, COPG2, CORO2B, COX11, CPS1, CRKL, CSPP1, CTNNAL1, CTNND2, DARS2, DBF4, DCAKD, DCC, DCDC1, DMD, DNAJB13, DNASE1, DST, DYNLT2B, EHMT1, ELMO1, ELOVL5, EML6, ENTREP2, ERP44, EXOC4, EXOC6B, EZR, FAM184B, FAT3, FCHSD2, FECH, FGGY, FMN2, FMO2, FOXJ3, FREM2, FUCA1, FYB1, GABRB3, GCOM1, GDE1, GRIK2, HJV, IDE, IL3RA, IQCN, ITSN2, KATNBL1, KAZN, KIF1A, KIFAP3, KLHL20, LMBR1, LRBA, LRRC7, LSM12, LSS, MAP3K12, MAP4K3, MARK3, MCC, MCF2L, MDN1, MMS22L, MON2, MPPED1, MRPL48, MSRB3, MTCP1, MTERF2, MTHFD2L, MTMR12, MTSS1, MYSM1, MYZAP, NAPEPLD, NAV3, NFIB, NME7, NPAS3, NRXN1, NSMCE2, NSRP1, NTMT2, PCDH15, PDSS2, PEDS1, PEDS1-UBE2V1, PLCB1, PLEKHM3, POLR3B, PPFIBP1, PPM1E, PPP1R12A, PPP2R3A, PROSER2, PTPRG, QRICH1, RAB11FIP4, RABGAP1, RANBP10, RBMS1, RFC3, RFWD3, RFX4, RIGI, RNF19A, ROBO1, ROBO2, RPH3A, RPS29, RPS6KA2, RUFY3, SACS, SEMA5A, SGTB, SIK2, SLC19A1, SLC2A11, SLC71A2, SMYD3, SNAP23, SNX6, SOX5, SP3, SPACA6, SPATA13, SPCS2, SPIRE1, SREK1, SRGAP2B, SRGAP2C, SRPK2, SSBP2, STX16, STX6, SYNRG, TAF12, TAFA5, TBC1D31, TBC1D32, TCF20, TCF4, TMPRSS5, TMTC3, TNRC6A, TOM1L1, TOP6BL, TPT1, TRMT9B, TSHZ2, TUT4, UBAP2, UBE2V2, UIMC1, USP40, USP9Y, VEZT, VIPAS39, VPS35L, VPS45, VPS54, WDR12, WDR25, XPNPEP3, YWHAE, ZBTB8A, ZEB1, ZNF771, ZSCAN5A

Column: Table_1.xlsx-Sheet1-Symbol
Caption: Click here for additional data file
Genes (221): ACACA, AGBL4, ALCAM, AP3S2, ARB2A, ARHGAP12, ARHGAP26, ARHGEF10, ARHGEF4, ARL6IP6, ARNT, ARPIN-AP3S2, ASH1L, ATXN7L1, AUTS2, BAZ1B, BCLAF3, BICD1, BIRC6, BOLA3, BROX, BTAF1, C2CD3, CACNA2D1, CACNG7, CAMSAP2, CASK, CC2D2A, CDH22, CDH4, CDK6, CEP192, CEP72, CHCHD6, COL18A1, COL22A1, COL5A2, COMMD10, COPG2, CORO2B, COX11, CPS1, CRKL, CSPP1, CTNNAL1, CTNND2, DARS2, DBF4, DCAKD, DCC, DCDC1, DMD, DNAJB13, DNASE1, DST, DYNLT2B, EHMT1, ELMO1, ELOVL5, EML6, ENTREP2, ERP44, EXOC4, EXOC6B, EZR, FAM184B, FAT3, FCHSD2, FECH, FGGY, FMN2, FMO2, FOXJ3, FREM2, FUCA1, FYB1, GABRB3, GCOM1, GDE1, GRIK2, HJV, IDE, IL3RA, IQCN, ITSN2, KATNBL1, KAZN, KIF1A, KIFAP3, KLHL20, LMBR1, LRBA, LRRC7, LSM12, LSS, MAP3K12, MAP4K3, MARK3, MCC, MCF2L, MDN1, MMS22L, MON2, MPPED1, MRPL48, MSRB3, MT-ATP6, MT-ATP8, MT-CO1, MT-CO2, MT-CO3, MT-CYB, MT-ND1, MT-ND2, MT-ND3, MT-ND4, MT-ND4L, MT-ND5, MT-ND6, MTCP1, MTERF2, MTHFD2L, MTMR12, MTSS1, MYSM1, MYZAP, NAPEPLD, NAV3, NFIB, NME7, NPAS3, NRXN1, NSMCE2, NSRP1, NTMT2, PCDH15, PDSS2, PEDS1, PEDS1-UBE2V1, PLCB1, PLEKHM3, POLR3B, PPFIBP1, PPM1E, PPP1R12A, PPP2R3A, PROSER2, PTPRG, QRICH1, RAB11FIP4, RABGAP1, RANBP10, RBMS1, RFC3, RFWD3, RFX4, RIGI, RNF19A, ROBO1, ROBO2, RPH3A, RPS29, RPS6KA2, RUFY3, SACS, SEMA5A, SGTB, SIK2, SLC19A1, SLC2A11, SLC71A2, SMYD3, SNAP23, SNX6, SOX5, SP3, SPACA6, SPATA13, SPCS2, SPIRE1, SREK1, SRGAP2B, SRGAP2C, SRPK2, SSBP2, STX16, STX6, SYNRG, TAF12, TAFA5, TBC1D31, TBC1D32, TCF20, TCF4, TMPRSS5, TMTC3, TNRC6A, TOM1L1, TOP6BL, TPT1, TRMT9B, TSHZ2, TUT4, UBAP2, UBE2V2, UIMC1, USP40, USP9Y, VEZT, VIPAS39, VPS35L, VPS45, VPS54, WDR12, WDR25, XPNPEP3, YWHAE, ZBTB8A, ZEB1, ZNF771, ZSCAN5A
